Paper: PMC11916854
Source: Rummagene, which extracts columns of genes from supplementary tables. Genes are given as human symbols even where the study used another organism, and not in the table's order.

Column: 12993_2025_271_MOESM2_ESM.txt--genes
Genes (52): SLC1A6, GRIK2, GRM5, GRIK4, GRM2, GLS2, GRIN2D, GRIN2A, GRM3, SLC1A1, SLC1A4, GRIN3A, GLUD1, GRIK3, SLC38A10, GLUD2, SLC38A2, GRIN1, GRID1, SLC1A7, GRIN2B, GRIK1, GRIN2C, SLC17A6, GRID2, SLC38A4, SLC38A9, SLC38A5, GRIN3B, SLC38A1, SLC1A3, GRIA1, SLC38A3, GRIA4, GRIK5, GLUL, SLC38A6, SLC17A7, SLC38A11, GRIA3, SLC38A7, GRM8, GRM7, GRIA2, SLC38A8, GLS, SLC17A8, SLC1A5, SLC1A2, GRM1, GRM4, GRM6
